Paper: PMC3043252
Source: Rummagene, which extracts columns of genes from supplementary tables. Genes are given as human symbols even where the study used another organism, and not in the table's order.

Column: main.nxml--Immune_parameter_for_innate_responses
Caption: in TLR responses were observed for the chemokine (IL-8) and cytokines measured as follows (**Table 3**)  Cytokine (IL-6, IL-10, and TNF-α) and chemokine (IL-8) responses to TLR agonists. Shown are median values (interquartile range). Bold italics represent significant differences (at P < 0.01) between urban and rural infants aged 6–9 months. Numbers in bold (no italics) represent significant differences (at P < 0.01) across the 3 age groups; 6–9 (All), 22–26, and 48–60 monthsUrban (N = 34)TLR1/2IL-6IL-8TNF-αIL-10TLR3TLR4TLR5TLR6TLR9
Genes (7): TLR3, TLR9, IL6, IL10, TLR4, TLR5, TLR6
